Paper: PMC13500324
Source: Rummagene, which extracts columns of genes from supplementary tables. Genes are given as human symbols even where the study used another organism, and not in the table's order.

Column: Table_1.xlsx-Supplementary_Table_17-Supplementary_Table_17_Direction-compatible_candidate_proteins_prioritized_in_the_proteomics_analysis; Table_1.xlsx-Supplementary_Table_20-Supplementary_Table_20_STRING_node_centrality_for_the_direction-compatible_protein_signature
Genes (24): ITGAM S100G ZP3 EGFR MET PRL GHRL AGER PLA2G2A GAS6 GZMB ITGAV TNXB ADGRG2 LGALS3 SERPINA7 TFF2 PEPD EFEMP1 B2M ITGB2 CD109 BOC BGLAP

Column: Table_1.xlsx-Supplementary_Table_21-Supplementary_Table_21_STRING_interaction_edges_for_the_direction-compatible_protein_signature
Genes (9): PRL ITGAV LGALS3 MET GZMB ITGB2 ITGAM AGER EGFR

Column: Table_1.xlsx-Supplementary_Table_21-Unnamed_1
Genes (14): EFEMP1 ITGB2 PRL GHRL MET LGALS3 B2M TNXB PLA2G2A GAS6 EGFR AGER CD109 ITGAM

Column: Table_1.xlsx-Supplementary_Table_23-Unnamed_4; Table_1.xlsx-Supplementary_Table_24-Unnamed_4
Genes (5): GAS6 ITGB2 ITGAV EGFR LGALS3
